Paper: PMC5249002
Gene lists read by software from the paper's tables and supplementary files (Rummagene). Names were converted to human gene symbols, whatever the organism studied; row order is not kept.

Column: 12863_2016_466_MOESM1_ESM.xlsx-S1_Publications-Additional_file_1
Genes (105): GALR2, BDNF, IL1B, CCK, LEP, MC4R, INSL5, UCN2, NPY1R, CRH, UCN3, CRHR2, CCKAR, QRFP, HCRTR1, TUB, KSR2, PCSK1, PRLHR, TAC1, MBOAT4, GAL, NTRK2, AGRP, NPY5R, UCN, HTR1A, NPVF, GLP2R, NPW, INS, PMCH, NTSR1, PYY, BRS3, CORT, MC3R, NPB, HCRT, NPY, MAGEL2, SSTR2, SIM1, NTS, GHSR, PRKAA1, POMC, NMU, TNF, GRP, NMBR, GALR1, SST, GHRL, NMUR2, MCHR1, GRPR, AVPR1B, AVP, OPRK1, NMS, OXT, GALR3, ADIPOR2, GLP1R, CARTPT, ADIPOR1, NPY4R, ADIPOQ, NPBWR1, NPY2R, CCKBR, PDYN, NPBWR2, AVPR2, ANKRD26, PPY, INSR, HCRTR2, GALP, NPS, RLN3, PCSK2, NUCB2, GPR61, OXTR, NMB, GIP, GCG, FGF21, OPRM1, UBL5, NMUR1, RXFP3, SH2B1, IAPP, OPRD1, PRLH, QRFPR, CRHR1, LEPR, GHRH, AVPR1A, HTR2B, NTSR2

Column: 12863_2016_466_MOESM1_ESM.xlsx-S2_OMIM-Unnamed_3
Genes (328): NOCT, NRIP1, SLC4A1, RPS6KA3, MT1A, CRP, GAD2, MET, BMP7, LIPE, LEP, KLF5, CEBPB, ROBO1, CEP164, PDSS1, RUNX1T1, CCKAR, ATRX, CCKBR, IGF2BP2, SH2B1, NPY5R, PAPSS2, MAPK3, MRAP2, AGRP, C1QTNF3, MAPK9, FGF21, CYP19A1, LEPR, PPARD, TUB, TGFB1, NPB, UCN, GAL, HDAC8, BGLAP, LPIN1, TH, NTRK2, F2RL1, TBC1D1, APOE, NR3C1, MECP2, DBH, COMT, PYY, XBP1, ADRB3, PIK3CG, CRTC2, VEGFB, ENPP1, ARID5B, PRDM16, AR, TRIM72, STAT3, ARMS2, BSX, IL6, RPS6KB1, TLR4, ESRRA, PCSK1, CFD, BBS1, LHB, ALDH1A1, FMR1, CNTF, PIK3CA, ACE, TRIB3, SERPINE1, CCDC80, NCOA1, MC3R, BBS12, UCP3, BBS9, RBP4, CNR1, FTO, ATXN2, SORCS1, RBP1, F12, CEACAM1, NEIL1, PRKAR2B, APOB, SDC1, MOGAT2, IKBKB, SIRT1, P2RX4, UGT1A1, SDC3, NR0B2, SQSTM1, FOXC2, CRTC3, HDAC3, APOO, ANGPTL6, BBS10, POMC, NPFFR2, GNAS, MKS1, ELOVL6, ADRB1, ESR2, USF1, GCK, NDN, SIM1, NMU, PNPLA3, FOXO1, PPARGC1B, CIDEC, ARVCF, SREBF1, LEPROT, PTEN, NPY, CDK5, LZTFL1, RAB23, MAP2K1, PPARGC1A, ATP10A, RAB39B, MAPK8, TNFRSF11B, NCOA2, PDX1, FABP4, MC4R, ATRN, LACTB, IL1B, SLC6A4, HTR2C, BRS3, HNF1A, PPP1R3A, IRS1, INSIG2, TULP1, MSTN, UCP1, CNTFR, IFNA2, INS, DMBX1, MCHR2, CD36, HCRT, IL18, LMNA, UCP2, SGIP1, GYS1, GATA2, INSR, IL6R, SCD, HRG, KCNA3, KDM3A, ESR1, NLRP3, CLOCK, PNRC2, FABP2, SORBS1, AQP7, NHLH2, MAPT, PHB1, PPARA, THRB, PRLHR, IL1RN, GDF15, ANKRD26, FOXP3, BBS4, NFKB1, CLMP, PTPN11, UBB, LYST, PTPN1, PLIN1, HTR4, CEBPA, DRD4, GIPR, TRIM32, COP1, INPPL1, ANGPTL4, TFEB, PDE4D, NR1D1, H6PD, SLC6A14, ACVR1C, KNG1, BBS2, ADRB2, SUFU, FNDC5, CIDEA, GDF3, FFAR4, SFRP5, PROX1, TRAPPC2, GHSR, LPL, CELF4, NAMPT, SLC6A2, TNF, SLC27A4, MFN2, CCL2, FGA, MT-CYB, PTGER3, HLA-DQB1, SDCCAG8, VPS13B, HMGA2, CPT1C, GGPS1, DGAT1, MCHR1, ACACA, CXCL8, MAPK8IP1, SCG3, NR1D2, VGF, FASN, AIFM1, ARL6, HTR2A, ACOT11, HSD11B1, RAI1, GPBAR1, TLR5, PPY, PLA2G1B, LRP5, IGF2, ALMS1, CAV1, GATA3, APOA5, ATP2A1, SAT1, AGT, CLEC10A, CAPN10, CEP290, PMCH, GHRL, CRLF1, F3, MAGEL2, SPP1, CPE, ADIPOQ, GNB3, PDE11A, ERFE, MTMR9, BMPR1A, ALOX5, LRP1, PON3, DGKD, ALG12, CARTPT, PPARG, BDNF, DIO2, NUCB2, IRS2, IAPP, ANKK1, INSIG1, GHRHR, KCNJ5, HSPA1A, PDE3B, TWIST1, BBS7, RALBP1, INPP5E, PGK1, MKKS, SCD5, ADRA2B, OCRL, CUL4B, IKBKE, PTGS2, FOXA2, CCK, ASIP, RETN, DPP4, PHF6, ACTN4, C3, DLK1

Column: 12863_2016_466_MOESM1_ESM.xlsx-S3_Syndromes-Unnamed_1
Genes (36): BBS7, IFT27, BBS1, BBS5, BBS10, WDPCP, TMEM67, KMT2D, SDCCAG8, ARL6, CEP290, MKKS, BBS2, BBS4, BDNF, RAI1, VPS13B, GNAS, MKRN3, BBS9, LZTFL1, KDM6A, NTRK2, CREBBP, SNURF, TTC8, PHF6, MKS1, ALMS1, NPAP1, NDN, TRIM32, RAB23, BBS12, SNRPN, BBIP1

Column: 12863_2016_466_MOESM1_ESM.xlsx-S4_GWAS-Unnamed_1
Genes (170): KCNQ1, NTRK2, CYP27A1, APOBR, FBXL19, MTIF3, IRS1, SH2B1, AGBL4, FOXO3, SLC39A8, USP33, NUP54, SPI1, DOC2A, TUB, GRID1, SULT1A2, SCG3, TNNI3K, BAIAP2, AMPD2, ADCY3, CADM2, TOMM40, GDF15, RIT2, FUBP1, ERBB4, STX1B, ZNF646, GP2, POC5, RPL27A, PRKN, HMGCR, CLIP1, HHIP, SBK1, POMC, KCTD15, MC4R, HNF4G, UBE2E3, NAV1, GBE1, SFXN2, RALYL, ASB4, CADM1, GALNT10, BBS4, LINGO2, DNAJC27, KLF7, LRFN2, RPTOR, ETS2, GTF3A, SMG6, QPCTL, STK33, ZZZ3, CYP17A1, NRXN3, OLIG3, PLCD4, ZNF608, FRRS1L, PCSK1, CELF1, MAP2K5, CBLN1, FTO, TAL1, MAPK3, FAIM2, KCTD13, CCDC171, LMX1B, GNPDA2, NCOA1, TLR4, TTLL4, NT5C2, YPEL3, PCDH9, ATP2A1, ZFP64, BDNF, FANCL, ALDH2, EHBP1, IQCK, IFNGR1, RASA2, TLCD3B, CREB1, LRP1B, SNRPC, VKORC1, TRIM66, HMGA1, USP37, NEGR1, RARB, NFE2L3, RMC1, FHIT, ILRUN, GRP, INO80E, TCF7L2, KLHL32, ATXN2L, TUFM, DMXL2, FPGT-TNNI3K, GNAT2, ZC3H4, SKOR1, GIPR, OLFM4, MTCH2, APOE, KCNK3, EPB41L4B, STXBP6, NDUFS3, TMEM18, NUDT3, IQCH, PGPEP1, ZBTB10, SCARB2, SEC16B, BCDIN3D, FIGN, STK36, ZNF668, CERT1, C1QTNF4, TMEM160, HSD17B12, HS6ST3, HOXB5, APOC1, SORT1, RABEP1, TFAP2B, RCC1L, ADCY9, NLRC3, CNOT9, PTBP2, NPC1, GPRC5B, KAT8, CALCR, ITIH4, HIF1AN, ETV5, CDKAL1, TAOK2, ZNF142, GABRG1, HIP1, MYL2, ELAVL4, PRKD1

Column: 12863_2016_466_MOESM1_ESM.xlsx-S5_all_578_g_compendium-Unnamed_1
Genes (557): NPAP1, MAPK8, HNF4G, USF1, MTIF3, VGF, PNPLA3, NFE2L3, ATRX, BBS12, SULT1A2, LINGO2, SLC39A8, INSR, FABP4, NR0B2, DGKD, CD36, HTR2A, SLC6A4, PLA2G1B, NHLH2, ALDH2, APOB, NRIP1, GATA2, CELF4, CNTFR, NPBWR2, HLA-DQB1, SFXN2, ESRRA, GHRL, TAC1, GPBAR1, HDAC3, ANGPTL6, SLC4A1, PGPEP1, KCTD13, ERBB4, SLC6A2, PPARG, BCDIN3D, SDCCAG8, F3, STAT3, SORCS1, USP37, MRAP2, MFN2, OCRL, RETN, IL6R, THRB, ZZZ3, VPS13B, SAT1, SNRPC, C1QTNF4, ETS2, GALR3, IL1RN, C3, KLF5, UBE2E3, CUL4B, PLIN1, ANKK1, TUB, CCL2, NPBWR1, KNG1, ADRB3, KDM3A, NR1D2, RABEP1, NPB, HIF1AN, BRS3, F2RL1, QRFP, PLCD4, NPVF, HTR4, ARL6, ATXN2, CAV1, TNF, PNRC2, BBS4, NMBR, PPARGC1A, UCN2, ZNF142, HSPA1A, IQCH, ACTN4, H6PD, NR1D1, NPC1, KCNJ5, CIDEC, GNAT2, KAT8, MBOAT4, OXTR, TBC1D1, INSIG1, GP2, UGT1A1, FIGN, TRIM66, GABRG1, TH, INSIG2, MAP2K1, PRKD1, ADIPOR1, SLC6A14, CCKBR, APOC1, HTR2C, ERFE, MET, MCHR2, HTR2B, APOA5, UBL5, TLCD3B, DPP4, UCP3, NFKB1, SMG6, PRLHR, DLK1, KMT2D, NPW, LRP1B, ARID5B, MAP2K5, PIK3CG, GBE1, SDC1, DBH, GALR1, LACTB, RALYL, GRID1, CPE, ALOX5, HMGCR, ADRA2B, CLEC10A, PTGS2, CNTF, SIM1, RALBP1, NDUFS3, NPY1R, CCKAR, POMC, COP1, HOXB5, PCDH9, SBK1, NLRP3, SEC16B, MOGAT2, AVP, BAIAP2, TGFB1, PRKAA1, IRS1, DNAJC27, GDF3, SCG3, PDYN, CARTPT, UCN, QPCTL, RPS6KB1, MAPK3, STK36, LRP1, GAD2, XBP1, QRFPR, ASB4, NCOA1, DOC2A, CIDEA, PCSK2, EPB41L4B, PDE3B, IRS2, RPS6KA3, HHIP, FOXC2, CYP19A1, ESR2, GCG, RARB, KCTD15, DIO2, AGBL4, TRIM32, OPRM1, LYST, AVPR1A, SSTR2, PCSK1, FRRS1L, KCNQ1, ZNF608, ZNF646, MAPK9, OPRK1, CRTC2, IL18, IL1B, NDN, LIPE, CORT, ALDH1A1, GPAT3, SCARB2, UCP1, CRH, RLN3, ADCY3, BMP7, GHRH, TAL1, GNB3, GYS1, MYL2, HCRT, CDK5, GRPR, BBS2, DMXL2, CELF1, BBS9, SPI1, PTPN11, NUCB2, MECP2, ILRUN, NAV1, IFT27, FGF21, PTPN1, PDE11A, TCF7L2, POC5, CCK, ADRB2, FHIT, FPGT-TNNI3K, KSR2, ACOT11, ETV5, AIFM1, FUBP1, FOXO3, NTSR2, F12, IFNGR1, STK33, ACVR1C, LPIN1, AR, TRIM72, SNURF, ESR1, LMX1B, IFNA2, WDPCP, SORT1, KCNK3, HSD17B12, HIP1, SCD5, TRAPPC2, ADCY9, KLF7, FABP2, VEGFB, HMGA2, CNR1, LRP5, NPY5R, SFRP5, PYY, TFEB, APOE, NPY4R, MT1A, FOXP3, CREBBP, IGF2BP2, PIK3CA, AGT, UBB, FOXA2, IAPP, C1QTNF3, HDAC8, APOBR, CEACAM1, HCRTR1, SREBF1, KLHL32, ARMS2, MAGEL2, FOXO1, NMU, BSX, DGAT1, NTSR1, CADM2, GHSR, PAPSS2, ITIH4, BBIP1, FMR1, CRP, NMUR1, CRHR1, INPPL1, KDM6A, RBP4, TMEM67, CAPN10, LHB, CNOT9, NEGR1, PRKAR2B, GLP1R, ZFP64, MKS1, PPARGC1B, NEIL1, IKBKE, PPARD, SORBS1, CERT1, RPL27A, TLR5, ATP10A, SGIP1, OPRD1, INO80E, CRHR2, CREB1, FNDC5, IL6, ATP2A1, FGA, ANKRD26, LMNA, GPR61, TWIST1, CCDC171, INPP5E, NR3C1, ADIPOQ, INS, PROX1, BBS7, ASIP, NMB, FANCL, RAB39B, RCC1L, SDC3, HMGA1, MKRN3, FTO, AGRP, TLR4, OXT, PHF6, CBLN1, TFAP2B, PTBP2, HS6ST3, RIT2, RAB23, CEBPA, ACACA, KCNA3, PPY, PRKN, LEP, CYP27A1, IGF2, GIP, CDKAL1, ROBO1, PPARA, CRTC3, NTRK2, TTLL4, GALNT10, MAPT, NOCT, GRP, ZBTB10, SLC27A4, BGLAP, LEPROT, RAI1, BMPR1A, MTCH2, PPP1R3A, SERPINE1, CLIP1, PDX1, TRIB3, NAMPT, TAOK2, TNNI3K, TMEM18, APOO, ACE, ELOVL6, GIPR, PTGER3, ZC3H4, CCDC80, GALR2, UCN3, ADRB1, ATRN, ADIPOR2, MTMR9, PDSS1, CLMP, UCP2, SST, CEBPB, NPFFR2, AVPR2, HRG, PMCH, NCOA2, FAIM2, TMEM160, CALCR, CRLF1, SIRT1, OLIG3, BBS5, YPEL3, LEPR, GGPS1, BBS10, NLRC3, BDNF, GALP, GDF15, MC3R, GTF3A, FASN, RASA2, TUFM, SH2B1, NMUR2, USP33, CADM1, HTR1A, CXCL8, ENPP1, DMBX1, PRLH, ARVCF, SNRPN, GPRC5B, ALG12, GNAS, CEP164, STXBP6, NT5C2, MT-CYB, TNFRSF11B, SUFU, AQP7, TTC8, HNF1A, PGK1, PTEN, LPL, CPT1C, P2RX4, RBP1, AVPR1B, NPY2R, EHBP1, HCRTR2, CLOCK, BBS1, PRDM16, ANGPTL4, LRFN2, NUP54, GNPDA2, INSL5, ELAVL4, STX1B, NUDT3, RMC1, HSD11B1, AMPD2, NPS, PHB1, GHRHR, FFAR4, CYP17A1, OLFM4, MSTN, DRD4, NMS, MAPK8IP1, ZNF668, RPTOR, PON3, SPP1, GCK, NPY, SCD, IQCK, FBXL19, PDE4D, MCHR1, SQSTM1, RXFP3, CEP290, MKKS, VKORC1, NTS, ALMS1, RUNX1T1, TOMM40, MC4R, SKOR1, ATXN2L, LZTFL1, NRXN3, GAL, COMT, GLP2R, IKBKB, GATA3, CFD, TULP1

Column: 12863_2016_466_MOESM1_ESM.xlsx-S6_Brain-specific_sublist-Table_S6
Genes (93): SGIP1, APOE, HTR1A, MAPK8IP1, GPRC5B, HS6ST3, AGBL4, DOC2A, AGRP, BMP7, NTRK2, NPY, NRXN3, CRH, NTS, RIT2, SBK1, SCG3, GAD2, STX1B, NPY2R, NHLH2, LINGO2, FNDC5, STXBP6, ADRB1, TAC1, TRIM72, CPT1C, PCDH9, PRLHR, OXT, VGF, PCSK2, GPR61, CADM2, MKRN3, MCHR1, SCD, CELF4, CPE, SSTR2, C1QTNF4, GABRG1, GHRH, SPP1, MAPT, LRFN2, KSR2, CNTFR, CALCR, OPRK1, NTSR2, HTR2C, MC4R, FRRS1L, SST, MAPK9, GCK, CRHR1, PMCH, GRP, CARTPT, FAIM2, MAGEL2, HTR4, TH, HTR2A, PDYN, TLCD3B, PCSK1, CCKBR, RAB39B, KLHL32, OXTR, HCRT, MRAP2, SNRPN, MCHR2, AVP, APOC1, CDK5, SCD5, HHIP, AGT, CCK, ERBB4, CORT, RALYL, ELAVL4, GRID1, LRP1B, CBLN1

Column: 12863_2016_466_MOESM1_ESM.xlsx-S6_Brain-specific_sublist-Unnamed_1
Genes (202): FHIT, TCF7L2, RALYL, NTSR2, CCDC171, IQCH, CCK, STAT3, GYS1, HTR2C, IFT27, CARTPT, TRIM66, TH, GPR61, TRIM72, SGIP1, NPY4R, NUCB2, SST, NR3C1, DOC2A, NEIL1, NRIP1, P2RX4, RUNX1T1, F3, GLP2R, KCNQ1, RLN3, ESRRA, ENPP1, PPARG, NMBR, CEACAM1, GRPR, IQCK, MSTN, SORCS1, STK33, LMNA, NMB, RBP1, PPARGC1A, BRS3, ATP2A1, MCHR1, LIPE, BCDIN3D, RARB, PRKN, GRP, PHF6, NPFFR2, HMGA1, ROBO1, FOXO1, CBLN1, QRFP, CALCR, FOXO3, ACE, NPY, TGFB1, TTC8, CRHR1, PCSK1, GLP1R, CNTF, SDC1, GAL, DBH, PRLHR, PPARGC1B, F12, PPARD, NPY5R, CLMP, ANGPTL4, ARID5B, LPL, INPPL1, NHLH2, GHSR, ACVR1C, NMUR2, PTPN1, CPE, LEPR, NPY2R, LRFN2, ATP10A, TOMM40, PNPLA3, UBL5, DNAJC27, HTR1A, LRP1B, INSL5, GALNT10, KSR2, HTR2A, MRAP2, AGRP, ADRB2, AQP7, PDYN, MC3R, GNAT2, DLK1, HSD17B12, PGPEP1, FNDC5, VGF, STXBP6, SNRPC, SAT1, HHIP, AGT, MET, GALP, AR, CNR1, PTGER3, PLCD4, NLRC3, NCOA2, BAIAP2, SERPINE1, SEC16B, OPRD1, HS6ST3, RBP4, NPY1R, NR1D2, NEGR1, NFE2L3, NPBWR1, ETV5, RXFP3, NAMPT, KCNJ5, POMC, HSD11B1, NDUFS3, BBS10, PAPSS2, CCKBR, ESR1, NR1D1, ALOX5, AVPR1A, FIGN, IL18, GHRHR, C1QTNF3, THRB, IRS1, GNB3, OPRM1, PON3, PRKD1, MKS1, ASB4, IGF2BP2, SLC6A4, CCKAR, ESR2, BDNF, ERFE, C3, ALG12, FOXP3, GHRL, LINGO2, SSTR2, HSPA1A, PCDH9, GALR1, SFXN2, CEBPB, HTR4, TMEM160, ALDH1A1, TAC1, HNF1A, ADRB1, DIO2, HCRTR1, NR0B2, HCRTR2, NTSR1, OXTR, QRFPR, TNFRSF11B, NTS, RPS6KA3, BSX, PRKAR2B, UCP2, HTR2B, OPRK1

Column: 12863_2016_466_MOESM1_ESM.xlsx-S6_Brain-specific_sublist-Unnamed_2; 12863_2016_466_MOESM1_ESM.xlsx-S11_Br_specific_PPI_network-Unnamed_1
Genes (249): AVPR1A, CARTPT, BRS3, GALNT10, GHRHR, TTC8, DLK1, SAT1, HTR2A, TNFRSF11B, HTR2C, SFXN2, LPL, MCHR1, NPY5R, PRKN, NEIL1, CCK, NUCB2, GABRG1, FOXP3, IQCH, HHIP, KCNQ1, STXBP6, GAL, PMCH, APOE, CNR1, ESR2, LINGO2, SST, GHRL, NTS, KLHL32, PON3, CEACAM1, MKRN3, QRFP, PNPLA3, HSD11B1, MKS1, KSR2, NMBR, RARB, FRRS1L, ROBO1, THRB, GPR61, CBLN1, C1QTNF3, ARID5B, BAIAP2, HTR1A, SSTR2, NEGR1, MAGEL2, CNTF, PTPN1, IGF2BP2, C3, CLMP, PRKAR2B, TH, IQCK, HNF1A, TLCD3B, MET, RLN3, GRP, SNRPC, LIPE, OPRK1, ACVR1C, SERPINE1, ELAVL4, PLCD4, NDUFS3, NRIP1, KCNJ5, GLP1R, NR1D2, CEBPB, PPARGC1B, NR0B2, GALR1, TCF7L2, C1QTNF4, STAT3, DBH, PGPEP1, QRFPR, SDC1, HTR4, NTSR2, GHSR, CNTFR, FOXO3, CPE, NR1D1, PAPSS2, FHIT, ESRRA, NPY4R, NPY, INPPL1, APOC1, AGT, CCKAR, NTSR1, DIO2, TRIM72, HCRTR2, SEC16B, IL18, ANGPTL4, CELF4, CCDC171, PPARG, OPRD1, GNAT2, GLP2R, CRHR1, NPY1R, GYS1, NMB, PPARD, BBS10, ATP10A, SCD5, ADRB1, BMP7, NAMPT, ALDH1A1, PCDH9, NPBWR1, ASB4, GRID1, NTRK2, OXTR, F3, LRFN2, MRAP2, ERFE, ERBB4, FAIM2, RBP4, SCD, MAPK8IP1, SNRPN, MAPT, NHLH2, RXFP3, RALYL, SPP1, HCRT, NPY2R, STX1B, OXT, HS6ST3, TRIM66, UBL5, PPARGC1A, TAC1, P2RX4, ADRB2, NR3C1, ALG12, ALOX5, CORT, GAD2, TMEM160, CRH, DOC2A, F12, NFE2L3, GRPR, AGRP, UCP2, FOXO1, BSX, NRXN3, BDNF, MC3R, HMGA1, CDK5, HSD17B12, PRKD1, BCDIN3D, PTGER3, PDYN, AR, AQP7, GHRH, RAB39B, AGBL4, GALP, SBK1, SORCS1, HSPA1A, RUNX1T1, PRLHR, IFT27, CADM2, TGFB1, TOMM40, PCSK2, ACE, ESR1, ETV5, INSL5, AVP, ENPP1, FNDC5, VGF, SGIP1, HCRTR1, PHF6, RBP1, LRP1B, STK33, CALCR, LMNA, LEPR, SCG3, MAPK9, ATP2A1, GPRC5B, HTR2B, NPFFR2, GCK, OPRM1, SLC6A4, GNB3, CCKBR, MCHR2, CPT1C, PCSK1, MC4R, DNAJC27, RIT2, NMUR2, NCOA2, NLRC3, IRS1, MSTN, POMC, RPS6KA3, FIGN

Column: 12863_2016_466_MOESM1_ESM.xlsx-S7_Top_genes_in_3_networks-Table_S7
Genes (20): MAPK3, IRS1, AR, CAV1, UBB, HDAC3, NR3C1, CEBPB, SQSTM1, ESR1, ADRB2, INSR, PTPN11, HSPA1A, SIRT1, STAT3, NFKB1, NCOA1, PPARG, MAPK8

Column: 12863_2016_466_MOESM1_ESM.xlsx-S7_Top_genes_in_3_networks-Unnamed_5
Genes (20): PMCH, PDYN, POMC, NMUR1, AVP, NMU, OPRM1, AGT, MCHR2, KNG1, ADCY3, CXCL8, GCG, MCHR1, ADCY9, NMS, NPS, C3, NMUR2, PIK3CA

Column: 12863_2016_466_MOESM1_ESM.xlsx-S7_Top_genes_in_3_networks-Unnamed_10
Genes (20): NPFFR2, SSTR2, GHSR, NPY2R, HCRTR2, GALR2, NPY1R, NMUR1, HCRTR1, GALR1, MCHR2, MCHR1, QRFPR, GALR3, OPRM1, NPBWR1, NMUR2, OPRD1, OPRK1, HTR1A

Column: 12863_2016_466_MOESM1_ESM.xlsx-S8_Subnets_Homol-Table_S8
Genes (44): HTR1A, GALR1, ADRB1, HCRTR2, NMUR2, NTSR2, NPY1R, MC4R, GRPR, HCRTR1, CNR1, NPY5R, SSTR2, ADRB2, OXTR, NPBWR1, HTR2C, HTR4, MC3R, GHSR, ADRB3, F2RL1, RXFP3, OPRD1, GALR2, OPRM1, NPBWR2, NPY2R, GALR3, NPFFR2, DRD4, QRFPR, AVPR1A, ADRA2B, MCHR1, NTSR1, CCKBR, NMUR1, CCKAR, OPRK1, HTR2A, NMBR, HTR2B, MCHR2

Column: 12863_2016_466_MOESM1_ESM.xlsx-S8_Subnets_Homol-Unnamed_2
Genes (17): MAPK3, PRKD1, MAP2K5, ACVR1C, ERBB4, STK33, MAPK8, PRKAA1, RPS6KA3, MET, INSR, MAPK9, IKBKB, MAP2K1, KSR2, CDK5, RPS6KB1

Column: 12863_2016_466_MOESM1_ESM.xlsx-S8_Subnets_Homol-Unnamed_4
Genes (14): ESR1, PPARG, NR1D2, AR, PPARA, PPARD, NR3C1, ESR2, RARB, HNF4G, ESRRA, NR0B2, NR1D1, THRB

Column: 12863_2016_466_MOESM1_ESM.xlsx-S8_Subnets_Homol-Unnamed_6
Genes (6): GIPR, GLP2R, CRHR2, GLP1R, CALCR, GHRHR

Column: 12863_2016_466_MOESM1_ESM.xlsx-S8_Subnets_Homol-Unnamed_10
Genes (11): CIDEC, ELAVL4, CNTFR, BBS4, CIDEA, IL1RN, CELF1, CELF4, CRLF1, TTC8, IL1B

Column: 12863_2016_466_MOESM1_ESM.xlsx-S8_Subnets_Homol-Unnamed_12
Genes (11): NMS, NCOA1, ADCY9, HDAC3, CYP17A1, ADCY3, CYP19A1, NMU, NCOA2, CLOCK, HDAC8

Column: 12863_2016_466_MOESM1_ESM.xlsx-S8_Subnets_Homol-Unnamed_14
Genes (11): PPY, PYY, GATA3, GATA2, TLR4, IRS1, NPY, TLR5, ETS2, IRS2, SPI1

Column: 12863_2016_466_MOESM1_ESM.xlsx-S8_Subnets_Homol-Unnamed_16
Genes (11): USF1, UBB, AVP, ATXN2, ATXN2L, UCP1, PRKN, UCP3, SREBF1, OXT, UCP2

Column: 12863_2016_466_MOESM1_ESM.xlsx-S8_Subnets_Homol-Unnamed_18
Genes (8): INSIG2, INSIG1, SDC3, PPARGC1A, PIK3CA, SDC1, PPARGC1B, PIK3CG

Column: 12863_2016_466_MOESM1_ESM.xlsx-S8_Subnets_Homol-Unnamed_20
Genes (6): SORCS1, GNAT2, SORT1, KCNQ1, GNAS, KCNA3

Column: 12863_2016_466_MOESM1_ESM.xlsx-S10_GWAS_g_in_3_networks-Table_S10
Genes (74): SORT1, GRP, BDNF, CALCR, TUB, STK36, HIP1, FUBP1, HMGCR, ALDH2, RPL27A, NTRK2, PRKD1, SPI1, ETV5, UBE2E3, HSD17B12, ETS2, KAT8, SH2B1, HMGA1, TNNI3K, ATP2A1, CLIP1, APOC1, DMXL2, CELF1, TCF7L2, POMC, GBE1, BBS4, ZFP64, ATXN2L, LRP1B, FBXL19, MC4R, PRKN, ASB4, GIPR, APOE, TOMM40, KCTD13, RPTOR, MTCH2, OLFM4, TAL1, FOXO3, NCOA1, MAP2K5, RABEP1, IRS1, PCSK1, MAPK3, SNRPC, CDKAL1, CREB1, GTF3A, TUFM, TLR4, HNF4G, RARB, HIF1AN, TMEM160, CERT1, IFNGR1, ELAVL4, ERBB4, SCARB2, VKORC1, AMPD2, SMG6, USP33, FIGN, NDUFS3

Column: 12863_2016_466_MOESM1_ESM.xlsx-S10_GWAS_g_in_3_networks-Unnamed_2
Genes (50): TUB, BDNF, HMGA1, NCOA1, IFNGR1, MC4R, FANCL, HNF4G, GIPR, CLIP1, BAIAP2, ADCY3, GNAT2, SMG6, HMGCR, GRP, CYP17A1, IRS1, ADCY9, AMPD2, NTRK2, GBE1, HSD17B12, SORT1, NUP54, RARB, KCNQ1, NDUFS3, PRKD1, TCF7L2, PCSK1, RPTOR, PLCD4, SPI1, TLR4, ERBB4, ETS2, BBS4, FOXO3, MAPK3, GTF3A, CALCR, APOE, POMC, CREB1, RPL27A, SH2B1, STK36, NT5C2, MAP2K5

Column: 12863_2016_466_MOESM1_ESM.xlsx-S10_GWAS_g_in_3_networks-Unnamed_4
Genes (27): IRS1, GNAT2, SPI1, SORT1, CYP17A1, GIPR, TLR4, ATXN2L, KCNQ1, HNF4G, PRKN, ETS2, STK33, NCOA1, RARB, CELF1, BBS4, MAP2K5, FOXO3, ERBB4, MC4R, PRKD1, ELAVL4, CALCR, ADCY9, MAPK3, ADCY3

Column: 12863_2016_466_MOESM1_ESM.xlsx-S10_GWAS_g_in_3_networks-Unnamed_7
Genes (85): PCSK1, ASB4, FBXL19, BAIAP2, NDUFS3, CELF1, ETV5, NCOA1, HMGCR, CALCR, ZFP64, SORT1, TLR4, TOMM40, NTRK2, RABEP1, RPL27A, FIGN, APOC1, HSD17B12, KAT8, MAPK3, CREB1, RPTOR, MAP2K5, ADCY3, GNAT2, GRP, STK33, PRKD1, HNF4G, ATP2A1, CLIP1, SNRPC, TCF7L2, SMG6, MTCH2, UBE2E3, BBS4, IFNGR1, TAL1, CYP17A1, RARB, APOE, FANCL, ELAVL4, SCARB2, CDKAL1, HMGA1, FUBP1, NT5C2, TNNI3K, ATXN2L, USP33, ADCY9, SPI1, IRS1, POMC, SH2B1, MC4R, HIP1, ALDH2, GTF3A, AMPD2, KCNQ1, PLCD4, OLFM4, HIF1AN, TUFM, ETS2, STK36, NUP54, DMXL2, GIPR, ERBB4, CERT1, KCTD13, TMEM160, VKORC1, PRKN, GBE1, TUB, LRP1B, BDNF, FOXO3
